Paper: PMC9201026
Gene lists read by software from the paper's tables and supplementary files (Rummagene). Names were converted to human gene symbols, whatever the organism studied; row order is not kept.

Column: DataSheet_1.docx-3-Antigen
Caption: had serological evidence of SARS-CoV-2 infection prior to vaccination. Participant characteristics are summarised in **Supplementary Table 1**  Click here for additional data file
Genes (10): CXCR5, CXCR3, CCR7, CCR4, FAS, CD4, CD28, CD69, CD27, CD8A
